Source: Rummagene, which extracts columns of genes from supplementary tables. Genes are given as human symbols even where the study used another organism, and not in the table's order.

Genes (726): GPR15LG, TRA2A, TNIP2, USP12, NAPEPLD, RANBP10, ZNF207, TRMT2A, ZNF24, CLN3, IL1R2, PMAIP1, WWP2, PIP4K2A, APOBEC3F, ATF6B, KLF16, KRT81, ANKRD2, CARD19, ERI3, GSK3A, TSLIG2, SMPD1, NDRG3, TFDP3, LOXL3, TJP1, DNTTIP1, NRF1, APOOL, CREB3L2, THRAP3, INF2, CERCAM, KDF1, TMPO, ARMC7, OPA3, RAB11FIP1, GPATCH3, CRLF3, BCAM, NUP85, POLG2, IL6ST, ELF1, H2BC5, LRRC8B, SYBU, HMGB2, SACK1D, BROX, NUBP1, VPS28, VPS13B, FAM3A, MAZ, NDUFC1, KRT10, LRP4, PNKD, SLC23A2, FOXE1, ANKHD1, BRD8, VEZT, WAPL, PPP3CB, C1orf210, ZNF335, ZDHHC1, BRPF1, MLXIP, QTRT2, C5orf24, PHF6, KRABD4, SYNRG, CDKL1, DDX6, JAK1, NRP2, MRPS34, HIKESHI, LHFPL2, ZNF692, PTPRA, CRACDL, SIGIRR, DHRS11, PRMT2, SECTM1, UBR4, TST, NOM1, MED13, BRF2, HCFC1R1, PIF1, SCEL, GRB2, TBC1D7, NEFL, FIBCD1, TAF1L, CFAP119, SEMA4B, DDX27, SCO2, ZNF365, MPV17L, DGKH, TIMM29, DYNLT2B, MAB21L4, GATA2, SCP2, SMU1, NKRF, SURF6, EXOC4, HEATR3, RBM7, BRI3BP, TTI1, FASN, EEA1, TACC3, WDR73, BAGE5, GRTP1, DNAJC14, SEMA5A, STK16, ZFP41, H3-4, THSD4, DDX3X, INHBA, RBM33, DHCR7, SLC37A4, ARIH1, PWP2, IPO4, ABCD4, HNRNPL, SLC35A2, BDP1, MIS12, YTHDC1, CPSF1, FOXRED1, MAP1LC3B, CENPF, MTHFS, HLA-C, SSBP3, CMTM4, SH3BP1, C1orf56, CCNF, KANK1, UBE2C, ZNF562, SAA1, ELP5, NDUFS7, DOLPP1, TBC1D3C, ACO1, EIF2S1, INTS4, ZC3HAV1, ATG16L2, HMBS, GLUL, LNPK, YEATS2, VAMP1, SFT2D2, POLDIP2, ZNF646, MLLT1, CLCN6, CLASRP, SAA4, FAM24B, IMPDH1, TAX1BP3, AASDH, HLA-DRA, MYH14, FAM156A, MBTPS2, TMEM131L, KRT6B, TAF6L, FAM89B, SPDYE2, WWC1, PJA1, DDX11, NR1D2, MBD3, GJD3, STON2, TADA1, ZFHX3, NIT1, WDR90, LIAT1, KIRREL1, RAB15, PPP1R26, SLC30A6, PPP1R12A, ZFP69, BICRA, SLC37A2, HLA-DRB4, RBMS1, CDK5RAP2, SYTL1, AURKA, NDUFS6, ZNF12, S1PR5, SPCS3, LRP10, SOX9, PIH1D1, PRKACB, MRPL30, RAD54L, IKBKE, ATP13A1, TROAP, ARHGDIA, RGPD6, DVL2, LSM10, SSR3, MDM4, CMTM8, GDF11, AGPS, HAS2, BIRC5, CTNNB1, LNPEP, PHC3, ATXN1, SAFB2, MMAA, TCF20, ENTPD7, LSM4, VPS53, MST1R, MSH5, TIMMDC1, TAF1, TOM1L2, C1orf74, EDRF1, UNC45A, IGLL1, RPS6KB2, AFTPH, ENOX2, KLK6, STK36, ADAMTS4, HNRNPCL1, ZNF638, YME1L1, FANCM, TMC7, USF2, RCC1L, SMOX, MAML2, CYB561A3, PPP2R5B, ZNF155, MRPL47, MANEAL, URGCP, TNIK, C5orf22, SIPA1L1, MCM3AP, PAQR6, UBE3C, NLRX1, FBXL6, ZNF600, REEP6, RUSF1, ELK4, MAPK3, TUBB8, SUMO4, IRF3, NBAS, REPIN1, DAPL1, SDCBP2, PIR, SPATA33, EMB, CEP290, IFI27L2, NBPF14, INO80D, C11orf71, PXDC1, FKBP8, SNN, ARSI, ZNF174, NUCB1, LTO1, POLR1A, GDAP2, PTPN14, TLN1, ARL5B, VSIG10, GLS, PRIM2, ZNF7, HMGCR, IGSF9, PHLPP1, SLC5A3, BAGE3, CHML, ATP8B2, HIRIP3, ZNF76, MSRB1, HIF1A, MOB2, MFSD6, DPP3, MMP10, NCAPD2, PI4KA, GEMIN4, AMMECR1L, CIT, GET4, CASP1, ATXN2L, METTL25B, H2BC15, DDA1, TXNDC11, NANS, TNFAIP8, STRBP, CHAC1, NRAS, ARPC5L, TLX2, COX8A, LINS1, C1QTNF6, ZDHHC16, KLHL15, H3C15, MICAL2, KRTCAP3, PPP1R9B, ZNF343, SLC39A2, REEP3, SLC25A30, BLVRB, TTC7A, SH2B3, CDC50B, POLR2E, RNF123, SLC35B2, MOB3A, LRP6, CCP110, ASH1L, PIGS, MTRFR, MISP, SULT1A3, SETD2, PILRB, MLST8, ARL6IP4, BCKDHA, ZZEF1, MT1M, TNFRSF1A, INCENP, ZNF276, CDC25C, PRKAR1A, CYB561D2, TSPYL2, CRYBG3, PPP6C, MAMDC2, RIC1, ZFAND2B, CWC22, CARD11, OXLD1, NHP2, VPS13A, FASTKD4, VAC14, ANP32D, TCN1, MEF2D, DLL1, RBMS3, ATRN, APOBEC3C, YIPF6, ESPL1, UBE2NL, BRF1, AUH, BCDIN3D, RALY, SCAP, SLC2A4RG, GLE1, MAN2A1, CCNB2, AQP3, TMEM201, FIBP, ZNF32, STRN3, EXOC7, WDR53, UPK3B, TPM3, ZFYVE21, MFNG, CDKN2AIP, PDS5A, NEDD1, ZKSCAN4, NOP53, ZBTB39, PPP1R12B, ENSA, NDST1, TPM1, MRAP, FBXW8, HDHD3, TMLHE, WFDC5, BGLAP, AKAP1, NCK2, GTSE1, CTH, AGPAT2, ATP5F1E, ZXDA, ATP10D, YTHDF3, PANK4, TXNRD1, ZNF75A, ALPP, DAB2IP, LYLDT1, SIAE, YWHAE, FPGS, SF3A2, DST, STAB2, GRHL3, KCNMB3, BUB1, ATRIP, PCDHGB5, OSR2, WTAP, KRI1, SNRNP70, FANCA, RCC2, ARPC1B, RASA2, SPHK2, NFIC, HIGD2A, PRKCD, ATAD3B, SPTAN1, SKA2, DPH1, MXD1, STMN3, NIPAL2, PARD6A, TUT4, NAPG, UNC50, IFT122, GTF2H4, ALDH4A1, ROCK1, FBH1, SPTLC3, SLC25A46, SH2D3A, SMAD2, C19orf33, SAPCD2, MRPL53, C11orf24, DNPH1, PRKD2, SNX25, ZRANB1, PCNP, TCEA3, G3BP2, DEDD2, CYSRT1, FCF1, S100A7, CBLL1, MTCL2, WDR27, COG7, CYP1A1, IRS1, WDPCP, PANK3, PPP6R2, TGFBRAP1, SAA2, RHOT2, DDI2, GAPVD1, GATA3, NEK7, WFDC2, PHB2, ERP29, MMP14, CDC42SE1, STX4, PCIF1, GRHL2, ATXN2, KLK13, NEK2, NR2F1, PPIL3, EPN2, PLOD1, RFFL, ZNF91, RTN4RL1, KYAT1, HLA-DRB3, COPS7B, TXN2, ZSCAN9, CUL4B, LIPG, CXCL8, S100A8, PTGS2, IFT172, CEACAM7, LCE4A, SNRNP48, C6orf47, FOXF2, MTX2, EDC4, CBX5, WDR7, IPO5, CFAP20DC, C8orf58, RECQL, ANKRD13B, CFAP57, KIAA0319L, EIF3C, EAF2, PAN3, NIPAL1, PRKAR2A, RTL10, BMP4, PUF60, PML, CENPA, SPG7, TRIM37, CXCL2, CIB1, TADA3, ZSCAN32, LANCL2, SMIM29, NT5DC3, KRT19, CYP4F3, MAGI3, SHC1, SYNDIG1, AVPI1, TBC1D14, UQCC4, BRD9, DHX35, ZNF74, BLTP3A, TOR4A, HROB, ZDHHC18, TGFB1, MRFAP1L1, HMGCS1, CLCA2, NACA2, UGT8, SCARA3, PCDHGB4, BIN3, RAB27B, SLC27A1, ORC5, WASL, HLA-G, CHPF2, SOD1, NID2, CTSZ, CALB2, MPZL2, PLK1, CHPF, PNKP, SPAG5, IPO7, PLPPR2, NR2F6, PLBD2, ATF5, C1orf198, YJU2, MAOA, AP3M2, CPA4, SIVA1, DPH7, SCGB1C1, NF1, SLC16A5, CEP120, SGCE, PPP1R35, RCOR1, AURKAIP1, TMEM158, SERPINB8, PDZD8, E2F7, EXPH5, XPC, ALDH3B2, SMARCAL1, FAM20C, SPRR2A, ACTR1A, VPS39, PIMREG, CAV2, CD74, MTHFSD, CALR, CWF19L1, ROMO1, PIGB, SPCS1, KLF7, H2AC19, USP34, ATP5MC1, BAX, MKLN1, LXN, WNT7B, PTPN2, ARFRP1, MIOS, TMEM44, SERPINB10, IGHMBP2, KLF3, NUAK2, PDLIM2, MTERF4, LGALS1, U2AF2, ERO1A, TRAF7, SLC2A9, ACSF2, ADCY3
Column: srep20328-s7.xls-Sheet1-Unnamed_1
Caption: Supplementary Worksheet 6

Genes (418): NPLOC4, SPINK4, EPS8L1, SLC35D2, GRPR, CEBPB, ZSWIM6, EDC4, NWD1, HEBP2, HAUS7, NOL12, SAMD11, MRS2, PLA2G3, JOSD1, BICD1, PDE8A, FHOD1, IL6ST, KCNQ1, ZNF574, SLC1A5, ZCCHC9, CCDC15, TCHP, DCP1A, FIGN, ADGRG4, LANCL1, COL13A1, LATS1, RIOK3, RAC1, CHD3, MEF2A, HSF2, ATF3, CHCHD7, GPR35, SLC66A1, SREBF1, SALL4, HIVEP1, FBXO10, OIP5, GABPA, LRRC34, TFAP4, INPP5D, CDK9, APOLD1, TRIB3, DACT2, MSMP, TIMM44, ANKRD9, CNR2, GUCA1C, LYVE1, SH2D5, ALG1, UTP15, PRDM10, NAGPA, SPRED3, RGS2, CARS2, LOXL4, P2RY12, INSYN2A, ASIP, XPC, PDK2, CDH12, ST7L, NUDT1, CPA2, NR1I2, IMPG2, SELENOI, AEBP2, WDR76, ACE2, GLDC, SOAT1, PCK1, MC1R, SLC27A6, PIH1D1, CACYBP, SBNO2, THBS1, PDIA4, JUND, ARHGAP27, RASSF8, FAM117B, NOX1, ABCC1, ODC1, SERP1, TSPO, SAMHD1, COX5B, FBXL15, UBC, DPEP1, SPIN4, RASL10A, CLCF1, HSPE1, PI4K2A, MYADML2, KBTBD3, PLEKHM1, VDAC3, DNAJC22, IRS4, DNAJC5B, FASTKD3, FKBP5, PIPOX, APAF1, ABHD4, LRTM1, IGSF3, DNAJA1, P3H2, BMPER, PAQR4, CNGB3, NRF1, SLC12A8, LAMA3, CDKN2D, XIAP, PRELID3B, ZNF703, MARVELD1, HEPHL1, ANKZF1, SQSTM1, LOXL2, GFRAL, LONRF1, ZMAT1, NR1D1, SP4, ATPAF2, DCPS, RALGPS2, NISCH, JDP2, GPAM, CAV2, TPMT, PNPLA3, SUN2, FASN, LEPROT, OTUD3, SGK1, YRDC, WDTC1, MMP9, TMEM141, SLC25A33, NPC1, OGFR, TRAM1, TMEM179, PDE6H, FNIP1, SORBS3, DHX34, RGS9BP, BCL2, CEBPD, GPR84, RTEL1, CYP24A1, TUBGCP6, DUSP10, MCM5, S100A11, TMEM185A, CYP26A1, CINP, ENC1, LRRC40, RAD54L2, LSM10, SEMA6D, SESN2, DNAI1, SOS2, NES, ERICH1, SULT6B1, RBMX, NEDD9, SLC7A9, GPA33, METTL5, TECTA, TAF1C, SLC26A5, NR4A1, DDB2, SLC13A2, HSD17B7, USP39, SERAC1, PXYLP1, KCNS1, SMAD9, ZBTB7B, SLC7A8, CCN1, ITGB4, SLC16A13, ARID5B, SLC23A2, RIPK4, NANS, WDR93, TAF4, SLCO2A1, SIK1, EGFR, PFKFB3, DSG2, XPO6, NUDT13, ZUP1, POR, HBP1, PUS7, RGS13, TRAF6, GPAT4, DYNLL1, TMT1A, ATG16L2, AXIN2, PER3, POLR3K, RFESD, CLCN5, FOS, CRISP3, TSPAN17, DDX21, FDX2, HAAO, SLC7A1, SDF2L1, GUCY2C, TICAM1, HEXD, RBM22, NIPA2, VSIG10, SHOX2, IKZF2, LDLR, BRWD3, ATF6B, GTPBP10, GCLM, MKNK1, SAFB, UCP1, SLC6A20, SLC37A3, KIF17, LSM11, HINT3, RBM12B, MEPCE, PTPN6, OS9, ABCD4, CP, GAS2L3, ZBTB22, FABP6, DNAJC3, MAFF, CS, MBD5, PLEK2, VPS54, RNF213, UBAP1, WNK4, MRPL54, PIK3R6, HSH2D, RP1L1, TLCD2, SLC25A28, OLAH, ZNF692, ERGIC1, CYP2R1, RCVRN, WDR43, EGR4, SMYD4, MANF, SLC45A4, TESK1, PANX2, SACK1G, ABCC4, BACH1, STEAP3, ZNF532, ALDH3B2, SCLY, TSLIG3B, DNAJA4, CCL19, FOSL2, LIPG, DACT3, LRRC41, MLH3, SYNPO2, STYK1, SLC25A43, SMARCA1, ETNK2, MYH7B, ZMYND8, PRRC1, GLI1, ERCC6, BAHD1, ZNF526, LPIN1, HEATR5B, MTMR8, CYP27C1, JTB, ZFP36, NPAS2, COL7A1, RNF25, MED15, UBAC2, PRPF4, LARGE1, SCD, USP44, RHPN2, SLC9A2, IRGC, ETS2, PRDX1, RABL3, SEC16B, STK10, PLCXD2, LETM2, ING3, ZNF804A, GRHL3, SETD7, PER2, UBTF, CPN1, STN1, PLCG2, HELB, SLC16A7, TBC1D17, PIP4K2C, CCKBR, IFRD1, TTC17, VAX2, CRELD2, USP20, BCL3, PIR, ZFYVE26, CPSF4, EGLN3, ARG2, ZC3H8, DCAF5, TRIM29, UBE2Q2, FRRS1, TAB2, EIF2AK3, PLEKHF1, OGA, GPBAR1, CNOT7, CPT1B, RBM15, TXNDC16, HYDIN, MINDY2, HERC4, IL1B, SP9, RFWD3, RBM6, CNPY2, TBX1, ELF3, NXPH4, MAL
Column: srep20328-s7.xls-Sheet1-Unnamed_4; srep20328-s7.xls-Sheet2-ZF_converted_to_Human
Caption: Supplementary Worksheet 6

Genes (727): C11orf24, DST, NOP53, MFNG, FOXRED1, IMPDH1, LRP6, CLN3, TXNDC11, AURKAIP1, YME1L1, CCNF, PPP1R12B, BUB1, KDF1, MIOS, KRT81, GRTP1, PPP1R9B, ZNF155, SEMA5A, ACO1, NDUFC1, MMP10, RCC2, ZNF76, MTHFS, UBE3C, THRAP3, PLK1, ZXDA, SOX9, ENSA, NIT1, PIGS, ALDH3B2, LGALS1, PIH1D1, ZKSCAN4, ATP10D, TMEM131L, ZNF32, SECTM1, BIN3, PMAIP1, ELF1, AGPAT2, TCN1, EAF2, VEZT, ATF6B, MBTPS2, ORC5, IRS1, MTRFR, APOBEC3C, CWF19L1, CXCL2, NID2, HMBS, DVL2, YIPF6, CALR, CMTM4, QTRT2, FANCM, HROB, MLXIP, SMU1, TBC1D14, PARD6A, ATRIP, ENTPD7, PHB2, INTS4, SIPA1L1, MED13, MRPS34, BCKDHA, LANCL2, SMIM29, ANKHD1, CTH, BRI3BP, PNKP, MTERF4, MAPK3, YJU2, MTCL2, AFTPH, ZNF365, SAA4, CPSF1, WDPCP, PRKAR2A, UBR4, TJP1, TXNRD1, CYSRT1, ZSCAN32, S100A7, TTI1, TPM1, URGCP, DNTTIP1, TMPO, TADA3, ZBTB39, STK36, IPO4, BDP1, RUSF1, DDI2, SSBP3, DHX35, TRMT2A, SLC39A2, BMP4, PAN3, JAK1, GAPVD1, SAA1, CUL4B, SHC1, PANK3, MAP1LC3B, RAB15, KLHL15, ZDHHC18, MTX2, MKLN1, PPP2R5B, WDR27, TRAF7, SPTAN1, LIAT1, RANBP10, PRMT2, IL1R2, GPATCH3, KCNMB3, FOXE1, NAPEPLD, DGKH, ELP5, TSPYL2, SMPD1, WAPL, CYB561D2, SYTL1, PWP2, NCK2, C11orf71, VPS13B, PTPN14, ZFP41, VPS13A, PCNP, MAGI3, NRAS, MPZL2, SYNRG, HLA-DRB3, FAM3A, H2AC19, SMOX, RAB27B, ZNF24, RECQL, TMC7, ZFAND2B, WDR90, SIVA1, PTPRA, GATA3, PLPPR2, CASP1, DEDD2, HMGCR, CDK5RAP2, IGSF9, SLC23A2, NKRF, ZNF335, PIP4K2A, CHAC1, BAGE5, RTN4RL1, MRFAP1L1, MRAP, SPAG5, ATXN2, HCFC1R1, TUBB8, ATP8B2, LHFPL2, ATXN1, CARD19, KLF16, CTSZ, CEP120, MRPL53, PRIM2, PML, ADCY3, CWC22, MCM3AP, CHML, ACSF2, CREB3L2, CIT, LINS1, PCIF1, FBXL6, RCOR1, RAD54L, ZNF207, INCENP, SOD1, FBXW8, TRA2A, HNRNPL, RASA2, OPA3, CYB561A3, SPRR2A, CD74, H3C15, IGHMBP2, YTHDF3, EEA1, IPO7, FAM20C, HEATR3, TIMM29, SLC27A1, DLL1, AKAP1, YTHDC1, TNIP2, BLTP3A, BRF2, MSRB1, PIF1, SPCS1, C5orf24, PPP1R12A, RBM7, ARPC5L, INO80D, SLC35B2, NR1D2, PIGB, POLDIP2, NLRX1, NEFL, PDS5A, KRT10, OXLD1, CDKN2AIP, MOB3A, HLA-DRB4, EXOC4, CDC50B, PPP3CB, RIC1, WDR73, SCO2, SCARA3, RBMS3, PPP1R26, ZRANB1, WNT7B, GEMIN4, SAPCD2, GDF11, CYP4F3, ZDHHC1, SLC2A9, MAZ, CPA4, CBX5, RGPD6, ATRN, SLC25A46, RTL10, VSIG10, ZNF174, MISP, TMEM158, NCAPD2, KRABD4, NRF1, KLK13, DPH1, STRN3, IFT122, SNRNP70, GPR15LG, EIF2S1, PTPN2, ZNF692, FANCA, LRP4, GTF2H4, RALY, SPHK2, LOXL3, SNRNP48, POLR2E, BAX, BLVRB, SCP2, EXOC7, SLC2A4RG, IL6ST, FCF1, PIR, BRD8, LTO1, LSM10, MDM4, MAMDC2, NUBP1, IKBKE, NEDD1, C1QTNF6, DDX27, SLC5A3, HLA-G, IGLL1, ZNF562, MOB2, EXPH5, CLCN6, MAOA, EPN2, REPIN1, TLN1, CERCAM, PTGS2, THSD4, TACC3, CXCL8, MST1R, SMARCAL1, SSR3, ZNF276, HDHD3, SCAP, MRPL30, SAFB2, TST, CARD11, UNC50, BICRA, COG7, SPDYE2, ZNF7, CCP110, U2AF2, KIRREL1, KANK1, TAF1L, CAV2, PRKD2, TIMMDC1, NDUFS6, XPC, MT1M, CTNNB1, SPATA33, KLF3, ARPC1B, VAMP1, MXD1, KRTCAP3, ZNF638, ZNF343, DNPH1, ESPL1, KLK6, ZSCAN9, CENPA, NDRG3, DDA1, ZNF600, WFDC5, SURF6, NHP2, SPG7, PCDHGB4, OSR2, ACTR1A, USP12, SLC35A2, IRF3, PXDC1, HAS2, HLA-DRA, DYNLT2B, ANKRD2, TTC7A, USF2, ZFYVE21, EMB, DNAJC14, TSLIG2, ELK4, NEK2, MLLT1, GATA2, PNKD, TMEM44, C19orf33, RNF123, ZFP69, SLC37A4, PHF6, SUMO4, MPV17L, METTL25B, ATP5MC1, AP3M2, VPS53, CHPF2, TCEA3, NRP2, SLC25A30, ERO1A, NBPF14, BCDIN3D, CLCA2, SACK1D, ZNF91, FBH1, FASN, ZC3HAV1, ARFRP1, ZDHHC16, ZZEF1, E2F7, PUF60, YWHAE, GDAP2, NANS, SMAD2, LIPG, MRPL47, TMLHE, DHCR7, S1PR5, NR2F1, ATXN2L, DPP3, ANP32D, IFT172, C1orf74, AAAS, SYNDIG1, UBE2NL, TCF20, DPH7, CHPF, BCAM, REEP3, WDR7, VAC14, SGCE, MAB21L4, EIF3C, MANEAL, COX8A, CIB1, ATAD3B, KRT6B, UGT8, MMAA, SETD2, EDRF1, SIGIRR, AGPS, DOLPP1, BRF1, SLC16A5, GRHL3, TADA1, NOM1, DDX3X, POLR1A, DAPL1, LYLDT1, HIF1A, PLOD1, PLBD2, GET4, CRYBG3, HIRIP3, ARIH1, PJA1, CDKL1, POLG2, MSH5, KIAA0319L, ZFHX3, DDX6, SH2D3A, TUT4, ANKRD13B, SAA2, TNFAIP8, HIKESHI, MAN2A1, ZNF74, WWP2, MBD3, PILRB, LRRC8B, TFDP3, PPIL3, DAB2IP, ATG16L2, COPS7B, CFAP20DC, RHOT2, USP34, H3-4, EDC4, PHC3, H2BC5, TXN2, ALPP, BRD9, IFI27L2, DHRS11, ERP29, NT5DC3, UPK3B, CEACAM7, STK16, LNPEP, REEP6, UNC45A, BAGE3, ZNF646, MIS12, HNRNPCL1, TBC1D7, TNFRSF1A, VPS39, ASH1L, TGFB1, CRACDL, NDST1, NACA2, TMEM201, BIRC5, GSK3A, SYBU, YEATS2, WWC1, RFFL, C5orf22, NUCB1, BRPF1, KLF7, LRP10, TNIK, ENOX2, LNPK, ARL5B, NR2F6, WFDC2, LSM4, FAM89B, SF3A2, TBC1D3C, PDLIM2, RPS6KB2, SPCS3, GLE1, RAB11FIP1, BGLAP, MTHFSD, CYP1A1, SNN, SERPINB10, PRKACB, ZNF12, SH2B3, SIAE, GRB2, HLA-C, CFAP119, AUH, CDC25C, PI4KA, TGFBRAP1, ARL6IP4, SEMA4B, KRT19, NUAK2, AQP3, ZNF75A, SCGB1C1, PPP6R2, CLASRP, INHBA, NDUFS7, HMGCS1, TAF6L, ATP13A1, LXN, ROMO1, CMTM8, CBLL1, NUP85, DDX11, MLST8, BROX, S100A8, ATF5, WDR53, APOBEC3F, TAF1, NIPAL1, PDZD8, H2BC15, PCDHGB5, FASTKD4, SKA2, PRKAR1A, G3BP2, HMGB2, ARMC7, ERI3, SCEL, GTSE1, HIGD2A, MEF2D, STON2, WASL, PPP6C, ALDH4A1, UQCC4, CFAP57, RBMS1, PANK4, ROCK1, ABCD4, NBAS, APOOL, CDC42SE1, NEK7, C8orf58, SFT2D2, SH3BP1, SPTLC3, SLC37A2, TOM1L2, STAB2, AASDH, CENPF, C6orf47, SERPINB8, SDCBP2, TROAP, KYAT1, PIMREG, SLC30A6, NFIC, FIBCD1, UBE2C, LCE4A, WTAP, SULT1A3, NIPAL2, TAX1BP3, STMN3, MICAL2, MYH14, C1orf198, PPP1R35, KRI1, C1orf56, INF2, TLX2, NF1, ARHGDIA, C1orf210, MFSD6, SNX25, TOR4A, STX4, PAQR6, AVPI1, TPM3, GLUL, FIBP, AMMECR1L, FAM156A, CRLF3, IPO5, ATP5F1E, GLS, STRBP, FAM24B, VPS28, AURKA, PHLPP1, CCNB2, MAML2, CALB2, GJD3, NAPG, ADAMTS4, TRIM37, PRKCD, FPGS, CEP290, ARSI, MMP14, RCC1L, FKBP8, FOXF2, RBM33, GRHL2
Column: srep20328-s7.xls-Sheet2-Geo; srep20328-s8.xls-LogFC_-_GSE46343_-_Gene_ID_conv-DAVID_Gene_ID_conversion
Caption: Supplementary Worksheet 6

Genes (729): C11orf71, FBXL6, RASA2, GLE1, LNPK, SMOX, LSM10, EXOC4, ATRN, PXDC1, TIMMDC1, BAGE5, ZFHX3, INF2, CXCL2, YWHAE, PPP1R26, YTHDC1, CPA4, SIVA1, NEK7, EAF2, SAPCD2, S100A7, POLDIP2, TCN1, LIPG, RCOR1, MAN2A1, ZNF24, INTS4, RCC1L, PTPN14, IL1R2, BIN3, ARPC5L, SIAE, BCAM, PILRB, PHB2, NUCB1, HEATR3, NID2, SNRNP48, C19orf33, C1orf198, DPH7, EXPH5, ATRIP, BLVRB, KRT19, BRD9, NRAS, KLF7, CYSRT1, PJA1, CTSZ, FANCM, ELF1, SLC2A9, PTPRA, MAML2, SULT1A3, ROCK1, SAA4, CXCL8, BRF1, CCNF, STX4, WAPL, CRACDL, ZNF335, STAB2, MST1R, NEDD1, DHRS11, PANK4, SH3BP1, ATP8B2, GDF11, MMAA, VPS13A, PIGS, WFDC2, TMC7, SPDYE2, VSIG10, PIMREG, CWC22, NHP2, TSPYL2, MED13, ARL5B, ZNF155, NR1D2, CDC25C, ATXN2L, WASL, CALB2, FAM24B, MXD1, LGALS1, SPAG5, NUAK2, WWC1, H2AC19, PLPPR2, MYH14, G3BP2, SDCBP2, MRAP, MICAL2, TRA2A, WFDC5, SLC25A30, ARPC1B, TTC7A, NAPG, CDKL1, INHBA, RBM7, PHC3, PML, SLC35A2, PCNP, MLXIP, SCARA3, UBR4, UQCC4, ACTR1A, SMIM29, PPP1R35, C1orf74, KRTCAP3, SEMA5A, SMAD2, SCO2, OXLD1, SAA2, PNKD, ENSA, SNN, HDHD3, ATG16L2, LRRC8B, NIPAL1, WDR53, AASDH, FPGS, ZNF562, HIKESHI, APOOL, AVPI1, MAPK3, ARFRP1, UBE3C, AGPS, IPO7, HLA-DRB4, DVL2, ORC5, ZNF74, SCEL, UBE2NL, LINS1, IKBKE, INO80D, CFAP119, CYB561A3, BRI3BP, MAP1LC3B, ZNF91, NDST1, MKLN1, NOM1, MAGI3, KRT6B, C6orf47, IGSF9, APOBEC3F, SLC30A6, PRKACB, IFT122, XPC, CLCA2, ARIH1, REEP6, ARSI, BRD8, KDF1, RBM33, USF2, FANCA, ZDHHC18, PLOD1, CERCAM, LTO1, POLR2E, ALDH4A1, ZFP69, USP12, THSD4, MRPS34, SF3A2, ZNF174, ELP5, MIS12, NIT1, NAPEPLD, KIAA0319L, NF1, BUB1, IRS1, MLLT1, DST, ZC3HAV1, SIGIRR, MMP10, SECTM1, RIC1, RGPD6, KLK6, PPIL3, TACC3, INCENP, AQP3, LYLDT1, CLCN6, KRT81, FBXW8, VAC14, RAB11FIP1, CD74, HAS2, IFT172, CRYBG3, C1QTNF6, MPZL2, GRHL2, GRHL3, SCAP, CARD19, TNFRSF1A, ZXDA, CIB1, TGFB1, RALY, NKRF, PRKAR2A, CMTM4, IGLL1, CEP120, C5orf22, TAF6L, MTRFR, RANBP10, NANS, EIF3C, CDC42SE1, DNTTIP1, DNAJC14, VPS39, HMGCR, TCF20, NCAPD2, ERO1A, GPR15LG, TAX1BP3, DYNLT2B, ACO1, STRBP, MTHFSD, FOXE1, FIBCD1, PLK1, ANKHD1, NDUFC1, TST, PPP6C, CBLL1, RAD54L, EEA1, GEMIN4, ZSCAN32, DOLPP1, AAAS, LSM4, OSR2, RCC2, STRN3, MIOS, MT1M, STK16, MOB3A, ZNF343, SPG7, SPATA33, H2BC15, MAB21L4, BCDIN3D, MAOA, IRF3, VPS28, NEFL, RHOT2, TSLIG2, MRPL53, GTF2H4, WDPCP, SLC2A4RG, MEF2D, ANP32D, TAF1, DEDD2, ZNF7, AURKA, IFI27L2, BCKDHA, TADA1, PLBD2, ZDHHC1, LRP4, NR2F1, ALDH3B2, MAZ, CDK5RAP2, TNIP2, FAM3A, HLA-C, TMEM44, CDC50B, LRP10, GTSE1, CLN3, DDX27, ENTPD7, TOM1L2, SNX25, C5orf24, CALR, DNPH1, UBE2C, ATAD3B, SETD2, FIBP, DPH1, IPO4, SIPA1L1, SEMA4B, C8orf58, AURKAIP1, HLA-DRA, CWF19L1, CYP1A1, TMEM158, SYNRG, NACA2, AKAP1, TMPO, YEATS2, CBX5, ZRANB1, C1orf56, PPP2R5B, WDR27, CHPF, ZDHHC16, APOBEC3C, LOXL3, ELK4, STON2, GRTP1, PRKCD, ABCD4, GAPVD1, HMOX1, ATP13A1, SH2B3, PIH1D1, TXNRD1, FAM89B, HNRNPL, MRPL47, IPO5, WDR90, SFT2D2, ROMO1, GET4, PTGS2, MANEAL, C1orf210, ZNF76, SLC39A2, NIPAL2, PHLPP1, ALPP, VAMP1, POLG2, SPRR2A, HIGD2A, REEP3, HCFC1R1, KRABD4, SMPD1, CASP1, NDUFS7, SLC37A4, SACK1D, ASH1L, RFFL, TRMT2A, USP34, PWP2, VPS13B, DDA1, TLN1, MCM3AP, QTRT2, CENPA, ZFAND2B, CUL4B, TNFAIP8, TBC1D7, NRF1, EIF2S1, SYBU, KLHL15, UGT8, ARHGDIA, SLC27A1, MOB2, ERI3, SNRNP70, C11orf24, ZFP41, UNC50, PCDHGB4, NUP85, PPP1R12A, PCDHGB5, PIGB, SPCS1, PHF6, NT5DC3, DDI2, SH2D3A, SLC5A3, SURF6, BAX, CREB3L2, BIRC5, PRKD2, TGFBRAP1, SUMO4, ADCY3, EPN2, TMLHE, SPTLC3, FOXRED1, MLST8, PPP6R2, ANKRD2, ZKSCAN4, ZNF207, MSRB1, PRKAR1A, ATP5MC1, PDS5A, AGPAT2, MTCL2, ATXN1, NUBP1, MFNG, CYB561D2, RECQL, JAK1, RBMS3, WDR7, DAB2IP, AFTPH, CTH, EDC4, WWP2, HROB, TMEM131L, MSH5, MISP, AUH, MTERF4, KRI1, TPM1, TFDP3, ZNF75A, MPV17L, H3-4, ATF5, YIPF6, FOXF2, NRP2, LIAT1, S1PR5, NLRX1, TRAF7, FBH1, WNT7B, DDX11, IL6ST, ZNF692, TPM3, RTN4RL1, BRPF1, VPS53, KLF16, PI4KA, SAA1, SOX9, PRMT2, GRB2, KIRREL1, PPP1R12B, CCP110, TLX2, LANCL2, RPS6KB2, CAV2, ATF6B, PPP3CB, RBMS1, HMGCS1, BRF2, RUSF1, CEACAM7, NOP53, PDLIM2, SYNDIG1, KLK13, CFAP57, DHCR7, CCNB2, MTHFS, SERPINB10, GLUL, ZZEF1, LNPEP, SLC23A2, AP3M2, SPHK2, CARD11, STK36, TXNDC11, RAB15, CMTM8, ZNF12, GSK3A, SHC1, CEP290, CRLF3, SYTL1, ACSF2, RTL10, URGCP, SAFB2, MTX2, PTPN2, RNF123, TRIM37, GJD3, COX8A, ERP29, PUF60, TMEM201, EDRF1, TADA3, TBC1D3C, PANK3, SLC25A46, PIR, ZFYVE21, GDAP2, BICRA, H2BC5, RAB27B, YME1L1, ATXN2, ZNF638, AMMECR1L, HIF1A, SSR3, SLC35B2, PAQR6, DDX3X, ZNF276, BMP4, SSBP3, NFIC, SLC37A2, FKBP8, BAGE3, CDKN2AIP, NCK2, CENPF, HMBS, HIRIP3, NDUFS6, MMP13, PCIF1, ARMC7, SMARCAL1, THRAP3, METTL25B, MFSD6, MBD3, PAN3, VEZT, SERPINB8, GLS, SOD1, ZBTB39, REPIN1, HMGB2, MRPL30, GPATCH3, LCE4A, WDR73, LRP6, ZNF365, U2AF2, ANKRD13B, S100A8, LHFPL2, DPP3, SCGB1C1, DHX35, ZNF32, UNC45A, KCNMB3, DDX6, KRT10, TCEA3, HLA-G, PIF1, MDM4, PIP4K2A, SLC16A5, ZNF646, NBPF14, TROAP, HLA-DRB3, TIMM29, CHAC1, SGCE, CLASRP, TBC1D14, YJU2, FASTKD4, BDP1, ZSCAN9, PRIM2, SMU1, COPS7B, E2F7, TNIK, TUBB8, WTAP, CIT, KLF3, FCF1, ENOX2, DGKH, KYAT1, GATA3, FASN, SCP2, ADAMTS4, DLL1, ESPL1, TUT4, PMAIP1, SPTAN1, POLR1A, BGLAP, CPSF1, NDRG3, MMP14, FAM156A, ATP10D, TOR4A, SPCS3, NBAS, PNKP, TAF1L, H3C15, EXOC7, CHML, CHPF2, SKA2, YTHDF3, CFAP20DC, PDZD8, PARD6A, IMPDH1, NEK2, FAM20C, ZNF600, CTNNB1, STMN3, MRFAP1L1, DAPL1, COG7, IGHMBP2, CYP4F3, ARL6IP4, ATP5F1E, GATA2, MBTPS2, TJP1, PPP1R9B, HNRNPCL1, OPA3, BROX, TTI1, BLTP3A, MAMDC2, NR2F6, EMB, UPK3B, KANK1, LXN, TXN2
Column: srep20328-s8.xls-Conversion_ID-Unnamed_1
Caption: Supplementary Worksheet 7

Genes (23): JDP2, DHX34, DNAJA1, IL1B, SQSTM1, UBTF, PLEK2, ODC1, RGS2, ATF3, HMOX1, HBP1, SLC12A8, PCK1, CHUK, EGF, MKNK1, NRF1, EPHA2, MMP9, FOXO1, CEBPB, PER2
Column: srep20328-s5.xls-Sheet0-2000-2014_QIAGEN_All_rights_reserved
Caption: Supplementary Worksheet 4

Paper: PMC4742856
